Gene lists read by software from the paper's tables and supplementary files (Rummagene). Names were converted to human gene symbols, whatever the organism studied; row order is not kept.

Genes (5): MMP2 MMP8 MMP9 TIMP1 TIMP2
Column: BMRI2019-7420345.nxml--Salivary_parameters
Caption: found. MMP-9 and its inhibitor TIMP-1 had a positive mean correlation with the GI, **Table 4**  Correlations of MMPs and their inhibitors with clinical oral parameters in the course of JIA in the sample populationDMFTMMP-2pMMP-8MMP-9TIMP-1TIMP2

Paper: PMC6855065
